Paper: PMC2211405
Gene lists read by software from the paper's tables and supplementary files (Rummagene). Names were converted to human gene symbols, whatever the organism studied; row order is not kept.

Column: pone.0001538.s002.xls-Feuil1-Unnamed_23
Caption: 7 deletions (Tables 1, 3, 4, 5 and 6, see Supplementary Information Text S1, **Table S1**)  Full results from this study. The First line, in red, represents the strains to which the results refer. A denomination starting with (B) means that the strains belong to the Bangui CAR group, conversingly an (M) and a (C) indicates that the strains belong to the Madagascar or Global groups, respectively. The first column indicates the gene where the mutation is present. The second column indicates the genomic position where the polymorphism was found. Polymorphism are marked in red. Non-synonymous polymorphism are indicated by a red genomic position.(0.48 MB XLS)  Click here for additional data file
Genes (5): BBS9, CNOT11, NDUFB9, TBXT, UQCC2
